Paper: PMC10575890
Source: Rummagene, which extracts columns of genes from supplementary tables. Genes are given as human symbols even where the study used another organism, and not in the table's order.

Column: 41419_2023_6096_MOESM3_ESM.docx-1-Gene
Caption: containing pMD2. G, psPAX2, and target genes or corresponding control lentiviral plasmids (Supplemental Table S**1**)  Supplemental Table
Genes (9): SLC7A11 IL18 GSDME GPX4 GSDMD SRI NLRP3 CASP3 CASP1
